Paper: PMC7369780
Source: Rummagene, which extracts columns of genes from supplementary tables. Genes are given as human symbols even where the study used another organism, and not in the table's order.

Column: ijms-21-04672.nxml--Gene
Genes (5): SBDS, RPL5, CTC1, FANCA, CSF3R
